Paper: PMC5940770 (part 36 of 49)
Gene lists read by software from the paper's tables and supplementary files (Rummagene). Names were converted to human gene symbols, whatever the organism studied; row order is not kept.

Column: 41598_2018_25357_MOESM4_ESM.xlsx-Pathway_database-Unnamed_470
Caption: we queried the induced DE genes in the MSigDB database32. Nine of the top 1**5**  Supplementary table 5
Genes (62): OR4F17 PLEKHG5 KAT2A PPT1 PTPRT HTRA2 JAZF1 PTPN7 TRIM21 POLR2E SNRPA VRK2 KAT8 GCNT4 KIAA1217 EXT2 MAPT TCF25 JUN KLRD1 MEF2C TRIM27 SUMF1 SMARCB1 PRDX2 ADGRF1 JAK2 RPA1 ITGB4 KIF22 NPM1 GRIN2A STAT5A TNIK NPHS2 YARS1 PSENEN SP1 SGCD PCBD2 COX15 ADGRF4 RB1 SHROOM4 PRKCA IP6K3 S100B NR6A1 TPTE2 HLF OR2B6 TNFRSF11A ZNF74 PARP1 OTX2 F2 ITPR1 FOLR1 NSD3 RFX3 SMARCC2 CSPG4

Column: 41598_2018_25357_MOESM4_ESM.xlsx-Pathway_database-Unnamed_471
Caption: we queried the induced DE genes in the MSigDB database32. Nine of the top 1**5**  Supplementary table 5
Genes (62): MARK4 KIRREL3 ENG PTCH1 PRKCE ADGRF5 NSD3 RPA2 NR0B1 TRIM32 MEF2D IRAK2 GRIN2B F2R TSPAN12 PCBP4 OR2C1 KLRK1 TNP1 SNRPA1 WIPF1 KIF23 SAP30BP HLTF FPR1 KAT5 NPM1 JAG2 PRG3 SMARCC1 RBBP4 PTPRU PRAF2 SUMF2 SP100 YBX2 PLK2 GEMIN2 SGCE HUWE1 TCF3 CSPG5 NRF1 SIX3 RGMB TRIB3 JAK3 COX17 TNFRSF17 ZNF76 KCNH1 OXGR1 EZR PTPN9 POLR2F STAT5B ITGB6 JUNB JUN SMARCD1 OR4F29 PATZ1

Column: 41598_2018_25357_MOESM4_ESM.xlsx-Pathway_database-Unnamed_472
Caption: we queried the induced DE genes in the MSigDB database32. Nine of the top 1**5**  Supplementary table 5
Genes (60): MAT2B HMGA1 WNK1 FPR2 CTDNEP1 PTPRZ1 KIF25 COX18 RBFOX2 ADGRG4 KALRN TRIM36 KL ENOX2 F2R TXNRD1 NPPB OR4F3 P2RY1 CILK1 RIPPLY1 STAT6 YKT6 RPA3 TCF4 SP2 TSPAN13 JTB SGCG KAT6A TNFRSF8 SNRPB GPR12 SMARCD2 GEMIN4 PRKCI POLR2G PRKCG NR0B2 KPNA1 PTPRB ZNHIT3 TOPORS F2RL1 PTEN GRIN2C JUNB ITGB7 PCSK9 SCG2 SMARCC2 KCNIP2 PAWR PMAIP1 SIX6 MEPE IRAK3 JUND OR2C3 NRG1

Column: 41598_2018_25357_MOESM4_ESM.xlsx-Pathway_database-Unnamed_473
Caption: we queried the induced DE genes in the MSigDB database32. Nine of the top 1**5**  Supplementary table 5
Genes (60): KIF2C GEMIN5 SLC1A1 PML SUB1 KPNA2 IRF4 TOR1A MEST UGCG KCNMB2 SP3 ZW10 RNF14 ITGB8 JUND P2RY11 SMARCD1 TBCA KCNA1 RPA4 PVR SHH ADGRA1 F2RL3 SMARCD3 KLF10 TCF7 PSAP TRIM37 FPR3 PDCD5 PTK2B CCN2 PRKCZ KARS1 PAX1 SCIN PTPRC ICMT HMGB1 SNRPB2 NRIP1 PRPF6 KAT5 TNFRSF9 KAT6B POLR2H RBPJ OR2D2 MT-CO2 ENPEP WNK2 NPR1 NR1D2 F2RL1 MCM3 ADGRF3 GRM1 TSPAN15

Column: 41598_2018_25357_MOESM4_ESM.xlsx-Pathway_database-Unnamed_474
Caption: we queried the induced DE genes in the MSigDB database32. Nine of the top 1**5**  Supplementary table 5
Genes (61): RPF1 TSPAN31 SMARCE1 KLF4 SHOX TCF7L2 ENPP1 UGT1A9 KAT7 ZWINT FAF1 ADGRA2 PRKRA TRIM63 PRSS2 SP4 FRS2 POLR2I EMC8 HMGB2 P2RY2 MCM7 PAX2 KIF3B SEMA3B KAT5 NPTX1 SLC1A2 NR1H2 TOR1B PTK6 KCNMB4 SUPT4H1 PTGDS KCNA2 PTPRD RNF4 GEMIN6 MGP IDE ADGRG5 RELA OR2D3 SMARCD2 CTLA4 KAT2A NECTIN1 WNK3 TBCB KPNA3 PLPP1 KATNA1 TNFSF12 ISG15 GRM2 NSD1 SNRPC ITPR1 OR4F5 FADD PDCD6

Column: 41598_2018_25357_MOESM4_ESM.xlsx-Pathway_database-Unnamed_475
Caption: we queried the induced DE genes in the MSigDB database32. Nine of the top 1**5**  Supplementary table 5
Genes (60): FAF1 MED1 WNK4 GEMIN7 KLK5 IGF1R JAG2 OR2F1 POLR2J THAP12 HACD1 SUPT6H SEMA4D ADGRF4 SMARCD3 P2RY4 NR1I2 OR4F6 SPI1 PPARGC1B PAX3 SLC1A3 KPNA4 ISOC2 SHOX2 PRTN3 TRIM9 KIF3C KAT2B FSHR KAT8 SNAI2 TCFL5 TBCC COX6B2 NECTIN2 VAC14 HMGN1 TP53 PTPRE TSPAN9 GRM3 ENPP2 PDCD7 ADGRA3 ARB2A KATNB1 NUFIP1 KCNN3 RPGRIP1L PTTG1IP MKKS CTNNA3 KATNA1 RERG KCNA3 SNRPD1 TNFSF13 RORB NPY

Column: 41598_2018_25357_MOESM4_ESM.xlsx-Pathway_database-Unnamed_476
Caption: we queried the induced DE genes in the MSigDB database32. Nine of the top 1**5**  Supplementary table 5
Genes (60): SUPV3L1 WWP1 KLK7 PPM1A RAB13 ENPP3 KDM5A CTNNB1 TNFSF13B KCNA4 MED11 KIF5A NUP62 MRTFB P2RY6 FUT1 KCNIP3 ITGB2 PAX5 RARA SMARCE1 TBCD PRUNE2 PTPRH SNAPC2 UBR5 ADGRG6 KCNQ2 COX7A1 TP53I11 FARP2 RPL11 TAFA1 SHROOM2 NRBP1 NR2C2 PROC OR4K1 IGF2BP2 SEMA4F ADGRF5 SNRPD2 OR2F2 POLR2K KATNB1 HNF4A PTPN12 VAPA GRM4 TRIP12 JTB GEMIN8 PDF RFX3 KPNA5 KAT5 SPIB TEAD4 SLC1A6 RPL6

Column: 41598_2018_25357_MOESM4_ESM.xlsx-Pathway_database-Unnamed_477
Caption: we queried the induced DE genes in the MSigDB database32. Nine of the top 1**5**  Supplementary table 5
Genes (59): TFAM SNRPD3 KPNB1 VAPB ENTPD1 PSMG4 COX8C KDM5A PDGFA SNAPC3 PTPRJ MKX ECPAS SURF6 KCNA5 SERPINB2 POLR2L RPS6KA4 TBCE TLCD3B KLK8 RAB14 KEL RHOB IGFBP3 PROK2 OR4K13 OR2G2 SHROOM4 NR2F2 HNRNPA0 SNAI2 FAS UGCG MED12 GRM5 SQSTM1 TNFSF15 ADGRG7 RARB KAT6A ORC2 GPR12 KCTD13 KCNA1 PTPN13 GFI1 PPP1R17 CTNS SLC67A1 ITLN1 RPL13A NUDT4 PARD3 KIF5B TSC2 FXYD1 PAX8 MAP3K20

Column: 41598_2018_25357_MOESM4_ESM.xlsx-Pathway_database-Unnamed_478
Caption: we queried the induced DE genes in the MSigDB database32. Nine of the top 1**5**  Supplementary table 5
Genes (59): FASLG PTPN14 CUBN FXYD3 WWTR1 PPP5C GFI1B GRM6 NUP107 TCP1 POLR3C CPNE3 TYROBP NR5A1 IVL RPL15 SIRT2 SRCAP RHOH KCNA2 ADGRA1 OR2G3 RPS6KA5 UGT2B17 SNAPC4 OR4K14 TNFSF4 SYCP1 FANCC PDC HNRNPA1 PBX1 SLC26A3 KDM5A SNRPF RARG KAT6B ENTPD4 MLF1 ADGRD1 PTPRM KCNA6 KRT1 SNAPC2 PSEN1 TP73 MED13 PDPN ECPAS PTEN ELP1 KIAA1217 SERPINB9 TFAP2A CCAR2 RAB1A OXER1 KIF5C KRAS

Column: 41598_2018_25357_MOESM4_ESM.xlsx-Pathway_database-Unnamed_479
Caption: we queried the induced DE genes in the MSigDB database32. Nine of the top 1**5**  Supplementary table 5
Genes (59): UBA1 OR2G6 KIF3B KMT2A TFAP2B FATE1 SNRPG UGT2B7 IKBKE KAT8 NR6A1 PTPRN2 EPB41L3 SIX1 TPST1 GGCX KIF11 RIPPLY1 SNAPC3 KDM5B SREBF1 CUTA YAP1 PTPN18 TIMM10 OR4K15 PDGFA PGF RREB1 PPT1 FASTK HNRNPA2B1 PA2G4 SLC26A4 PTH POLR3G KRT10 NUP133 ADGRA2 CPOX GRM7 CCAR2 RPL27 SNAPC5 TNFSF8 LAT RET TADA2A PBX3 RAB22A SERPINF1 KCNB2 JAK2 KIFAP3 GPR137B FXYD6 PTCH1 KCNA3 MED14

Column: 41598_2018_25357_MOESM4_ESM.xlsx-Pathway_database-Unnamed_480
Caption: we queried the induced DE genes in the MSigDB database32. Nine of the top 1**5**  Supplementary table 5
Genes (58): OR4K17 KIRREL3 SREBF2 PRDX4 PHF5A SFN MED16 PTPN2 UNC119 FAU TIMM13 KATNB1 KCNC1 SNF8 SLC26A5 IL10 GRM8 TFAP2C RAB26 PTPRO SNAPC4 FCGR1A KCNA4 OR2H1 RND1 GLI1 RSF1 KRT13 EPGN JAK3 CPS1 MMP9 LBP PDGFRA PABPC1 SNRPN FYN TREX2 KIF11 PTHLH UBA2 TADA3 POLR3H SIX3 PBX4 ADGRA3 HNRNPAB KIFC3 NUP160 NRF1 GPR143 RNF139 PTEN KHDRBS1 CUZD1 KIF15 TNFSF9 RPL3

Column: 41598_2018_25357_MOESM4_ESM.xlsx-Pathway_database-Unnamed_481
Caption: we queried the induced DE genes in the MSigDB database32. Nine of the top 1**5**  Supplementary table 5
Genes (58): CX3CL1 KRT14 SFRP1 KIF1B KDM4A POLR3K GRPR NUP205 PIGA PAIP1 PTPRR RNF7 PTPN21 KALRN ADGRG6 MOBP UBA3 ROBO1 SLC5A7 PRKACB PCBD2 SRPK1 IL12A TRIAP1 RPL35 FZD10 KIF15 ADGRD2 SNAPC5 MED17 TOB1 LCK SIX6 OR4K2 PTK2B TIMM17A TFAP4 FDX1 GLI2 TAF13 PDPK1 EPHA1 KHSRP KLC1 UTRN RUNX1 SNW1 SNUPN RAB2A CPT1A HNRNPC PTHLH KL FCGR2B KCNC3 KCNA5 OR2J3 NRG1

Column: 41598_2018_25357_MOESM4_ESM.xlsx-Pathway_database-Unnamed_482
Caption: we queried the induced DE genes in the MSigDB database32. Nine of the top 1**5**  Supplementary table 5
Genes (58): OR4K5 KIF1B TIMM17B NRIP1 TFCP2 OR2K2 GLIS1 SLC6A1 FZD2 LCP2 SRSF10 SLIT1 TOB2 RPL36 SNF8 KLF10 HNRNPF TRPV4 FDXR PTN KIF20B TAF5 KARS1 PEG10 SOD2 PIGY RUNX2 CX3CR1 RPRM KEL EPHA2 ROBO4 CPT1B KCNA6 VAMP8 GUCY2D KIN KRT15 MED18 PTPN22 KLC2 ADGRG7 RAB35 SFRP5 POLRMT IL12B SNW1 PEX14 GPR15 KCNC4 PRKAG3 MOG PTPRC NUP214 UBA5 PAIP2 PTPRT FER

Column: 41598_2018_25357_MOESM4_ESM.xlsx-Pathway_database-Unnamed_483
Caption: we queried the induced DE genes in the MSigDB database32. Nine of the top 1**5**  Supplementary table 5
Genes (58): DDI2 EPHA3 TIMM22 TFDP1 GUCY2F SOX12 SGPL1 KIF22 SLC6A2 KRT16 RAB3A TAF5L VCP NUP98 RUVBL1 KLF10 GPR17 CXADR ADGRD1 LGALS3 QSOX1 KAT2A OR4L1 RPL3L MPPED2 TXNRD2 ROR1 CREBBP MED21 KLF3 IL17A SP100 HNRNPH1 OR2L13 SNW1 KCND3 ECPAS PTPN3 KPNA1 PAIP2B POU1F1 KCNB2 PF4 SRSF12 SLIT2 PLAGL1 FGD1 UBA52 GLIS3 FEZ2 PFDN5 NSD1 PTPRC KIF20B FZD3 PTPRU PRKAR1A TP53

Column: 41598_2018_25357_MOESM4_ESM.xlsx-Pathway_database-Unnamed_484
Caption: we queried the induced DE genes in the MSigDB database32. Nine of the top 1**5**  Supplementary table 5
Genes (57): POU2AF1 RSF1 STAT2 TIMM23B RXRA HNRNPH2 TAF6L RPL7A KCNE1 TGFB1 MED22 KPNA3 LGMN PYCARD SH3GLB1 RAC1 KLF4 KRT17 PTPN4 SOX18 GPR176 SMN1 KLF11 FZD5 KCNC1 NUFIP1 SOD2 VLDLR UBE2A CRIP1 UBA6 PICK1 PATZ1 OR2L2 GYPB OR4M1 SP140 RAB3GAP2 NUP42 KAT2B GLRX2 ROR2 KIF22 FFAR1 PHF12 PLEKHG5 PRKAR2A FGD2 EPHA4 SLC6A4 GPR137B CXCR2 TP53I11 IL17F MRAS KIF23 PTPRZ1

Column: 41598_2018_25357_MOESM4_ESM.xlsx-Pathway_database-Unnamed_485
Caption: we queried the induced DE genes in the MSigDB database32. Nine of the top 1**5**  Supplementary table 5
Genes (57): POU2F1 GLYCTK TGFBR1 RPL9 PHF21A STAT3 KLK5 OR4M2 PXK CXCR3 FGD4 TAL1 FZD6 TIMM44 RAD17 KIF23 HNRNPH3 NUP62 VSIG2 GPR143 KPNB1 KCNE5 KIF25 PTPN5 ACKR5 KLF12 UBE2B KAT5 SHH RTKN SOX21 KRT18 KLKB1 ROS1 KCNC3 PRKAR2B MSI1 PIK3CB RYBP EPHA5 UBA7 PLG SOX12 RAC1 SPTBN1 SMAD2 MED23 IL18 TPX2 PAWR SLC6A5 RAB5A NUSAP1 OR2L3 LILRA1 GYPC FFAR2

Column: 41598_2018_25357_MOESM4_ESM.xlsx-Pathway_database-Unnamed_486
Caption: we queried the induced DE genes in the MSigDB database32. Nine of the top 1**5**  Supplementary table 5
Genes (57): TGFBRAP1 GMEB2 GPR183 FGD5 CXCR4 SLC6A8 OR2L8 TAL2 FFAR3 SMARCA1 TRAIP KAT6A UBE2N SPTBN4 IL1RAP FZD7 KRT1 OR4N2 EPHA8 TIMM50 RAD9A KIF25 KLK7 QPCT RTN4 POU2F2 STK36 PAX8 PTPN6 RPP30 KRT19 LILRB1 RAD51 WARS1 SOX30 RPSA PIK3CG ADGRD2 UBE2A SAMD4A KCNC4 SIAH1 ORC2 KRR1 KIF2C KLF13 MED26 MSTN RAB7A PRKD3 HNRNPK KCNE2 SOX18 GYPE CRISP3 PLK2 PHF5A

Column: 41598_2018_25357_MOESM4_ESM.xlsx-Pathway_database-Unnamed_487
Caption: we queried the induced DE genes in the MSigDB database32. Nine of the top 1**5**  Supplementary table 5
Genes (57): PMAIP1 SMTN RUNX2 WFS1 KRT2 CRISPLD2 TRIB1 TGIF1 TIMM8A QSOX1 KAT6B SREBF1 HNRNPL PIK3R1 OPA1 SOX5 FGD6 RPP38 PIR TARDBP KIF3B IL20 KIF2C KCND3 KCNG2 LILRB2 KLF4 SLC8A1 PROK2 UBE2V1 RASGRP4 RABEP1 GZMA SOX21 KRTCAP2 GMFB FZD9 SAP18 SUB1 RRBP1 GPR15 MSX1 UBE2B KRT7 PBX1 FGD1 PTPN7 SIVA1 OR2M2 RARRES1 POU2F3 EPHB1 GPR19 OXER1 CXCR5 KLK8 MED30

Column: 41598_2018_25357_MOESM4_ESM.xlsx-Pathway_database-Unnamed_488
Caption: we queried the induced DE genes in the MSigDB database32. Nine of the top 1**5**  Supplementary table 5
Genes (58): HNRNPM SUDS3 EPHB2 SOX30 GPR17 THRAP3 KRT1 RBM14 RABEPK FGD2 PML PITX2 SP1 MED4 TIMM8B CXCR6 CRK LILRB3 FH KCNE1 PTPN9 RABGGTA PLAAT4 GZMB KLF5 KRT3 SLIT1 GMFG KAT8 PBX3 OR2M3 KIF3B SMURF1 RUNX3 KCNH1 IL22RA2 PA2G4 PSEN2 SCAP SRP68 RTN4RL1 TBR1 KIF3C OPTN MSX2 RPP40 GPR20 L3MBTL4 SLIT2 GABARAP PIK3R3 UBE2C L2HGDH TRIM27 UBE2V2 OR4N4 POU4F1 CCN4

Column: 41598_2018_25357_MOESM4_ESM.xlsx-Pathway_database-Unnamed_489
Caption: we queried the induced DE genes in the MSigDB database32. Nine of the top 1**5**  Supplementary table 5
Genes (58): KCNH2 FIBP ORAI1 PABPC1 RASA1 PIP4K2B KATNB1 SLMAP TIAL1 MED6 PBX4 RAF1 GMNN PLAGL1 SNAI2 RTN4RL2 TSC1 TBX1 SOX5 CYB561 SP100 KLF7 LAMB1 POU3F2 HAS1 KIF4A TIMM9 RYBP EPHB3 CCN5 KRT10 PTPRB KCNE5 GPR21 FGD4 LARGE1 SUFU OR2M4 GABBR1 UBE2D1 HNRNPR IL27 REG1A RAC1 MTM1 GPR176 OR4N5 RPS11 POU4F2 SRSF10 LILRB4 CRNN KRT31 UBR5 SLIT2 KIF3C PTAFR SCRT1

Column: 41598_2018_25357_MOESM4_ESM.xlsx-Pathway_database-Unnamed_490
Caption: we queried the induced DE genes in the MSigDB database32. Nine of the top 1**5**  Supplementary table 5
Genes (58): KIF4A ACKR5 KRT13 TSHR S100A11 LAMC1 SEPSECS TBX2 REL PLCB2 KLF9 TOMM20 HNRNPU KDM4A SMPX RASSF1 RAE1 POU5F1 PPARA SP2 SNRK CCN6 KRT32 MUSK UNG GABBR2 OR2M5 GPR22 SRSF12 FIS1 IFNL1 OSM TIMELESS KCNH4 MED7 OR4P4 CROCC KIF5A HAS2 EPHB4 PTPRC SMAD3 KCNE2 PMF1 SUMO1 PTEN FGD5 CYB5R2 LATS1 PAIP1 RPS19 GPAA1 SP1 PCBD2 LILRB5 RBM14 UBE2D2 RXRA

Column: 41598_2018_25357_MOESM4_ESM.xlsx-Pathway_database-Unnamed_491
Caption: we queried the induced DE genes in the MSigDB database32. Nine of the top 1**5**  Supplementary table 5
Genes (58): GPR183 TSPAN31 EPOR SFTPD SOCS5 HAS3 SP3 TBX21 IL2RB RB1 SUPT3H POU6F2 SP100 LATS2 POLR1C LNPEP MYBPC3 KCNJ1 KPNA1 RELA PCGF6 KIF5A SCG2 PTGER4 GABRA1 OR4Q3 TLE1 PAIP2 SRSF2 RET FGD6 KEL RALBP1 SMTN WNT5A KRT14 HNRNPUL1 OR2M7 RPS19BP1 GPR25 GRK1 CROT UBE2D3 MED8 TOMM22 KIF5B RXRB PLCE1 KRT34 KCNG2 CYB5R3 P2RX1 UPF1 SMARCA1 PTPRD LDB1 FKBP2 PPARG

Column: 41598_2018_25357_MOESM4_ESM.xlsx-Pathway_database-Unnamed_492
Caption: we queried the induced DE genes in the MSigDB database32. Nine of the top 1**5**  Supplementary table 5
Genes (57): PAIP2B TBX22 MYEF2 PACSIN3 SCIN RPS4X PDCD4 MEFV HBEGF XRCC6 RXRG POLR1E FKBP9 GPR19 SP2 SIGIRR FGF11 UBE2D4 PPARGC1A RAMP2 GABRA2 SNAPIN PPARA OR4S1 SP4 RBBP4 KRT35 STAG3 LDLRAP1 HNRNPUL2 GPR3 TMF1 TOMM40 SOD1 KRT15 KCNH1 KPNA2 SUPT4H1 KIF5B OR2S2 IL3 PLPP1 CYBB LCK EPS15 CRY1 ECPAS PTGIR SMNDC1 UVRAG KIF5C KCNJ10 GRSF1 RIPK3 PTPRE TSPO RGMB

Column: 41598_2018_25357_MOESM4_ESM.xlsx-Pathway_database-Unnamed_493
Caption: we queried the induced DE genes in the MSigDB database32. Nine of the top 1**5**  Supplementary table 5
Genes (55): SNCA TNF OR4S2 SPI1 GPR20 GPR31 CRYAA SP3 SUB1 OR2T1 CYSLTR1 PTPRH KCNJ11 FGF12 HCAR3 SNCAIP VAPB PATZ1 HNRNPDL GSC2 RAMP3 FLG ERBIN KRT16 KCNH2 KRT4 YARS1 GABRA3 UBE2E1 RBFOX2 NHERF4 TOMM5 TSPY1 SUPT5H RYK MYF5 KIFAP3 SIN3A KRT7 SOX15 PAFAH1B1 POLR2B RIPK4 TBX3 KIF5C RPS7 IL31RA PTH1R LCMT1 LIG4 PPARD SEMA4D PPARGC1B RHOA MEN1

Column: 41598_2018_25357_MOESM4_ESM.xlsx-Pathway_database-Unnamed_494
Caption: we queried the induced DE genes in the MSigDB database32. Nine of the top 1**5**  Supplementary table 5
Genes (57): MID1 ERBB3 OR2T10 SP4 TADA3 SCARA3 RRBP1 IL4 VCP PPM1A GPR32 HCN2 SNTA1 RHOC HASPIN PER1 TBX4 SUDS3 PAWR TNFRSF1A TOMM7 CYTH1 TTK PPARG KIFAP3 FGF13 SOCS2 FMR1 GPR21 KIFC3 KCNH4 PTHLH LCN1 MYF6 ZACN KCNJ14 POLR2C SPARC LMO4 OR4X1 GABRA4 SPIB KRT17 RNF11 CRYAB RBPJ KLKB1 UBE2E2 PTPRJ SERPINB2 PDIA3 HOPX PREX2 SIRT1 KRT5 RANBP2 LANCL2

Column: 41598_2018_25357_MOESM4_ESM.xlsx-Pathway_database-Unnamed_495
Caption: we queried the induced DE genes in the MSigDB database32. Nine of the top 1**5**  Supplementary table 5
Genes (56): KCNJ1 PRKACB CYTH2 RRP1 TAF1L KCNJ15 GPR22 SUMO1 CRYZL1 SNTB1 HORMAD1 KIFC3 RNF139 HACD3 LDB1 TOMM70 GABRA5 OR2T11 IL5 PEX14 KRT6A RER1 KRT19 SERPINB9 OR4X2 RELA PTPRM PPARGC1A PDIA4 GSK3B SIRT2 TBX5 PPP1R13B LDLR POLR2D VEGFA SOCS3 SPEG MIS12 HCRTR1 SPI1 SCARB1 MYH11 TUSC2 ERBB4 KRT1 RHOG GPR34 UBE2E3 LSM4 PAX8 KIN SQSTM1 TNP1 FGF14 FN1

Column: 41598_2018_25357_MOESM4_ESM.xlsx-Pathway_database-Unnamed_496
Caption: we queried the induced DE genes in the MSigDB database32. Nine of the top 1**5**  Supplementary table 5
Genes (54): UBE2F VPS45 GPR35 GSPT1 RERG PBX1 PPP2CA SERTAD2 SURF6 IL6 RERE KIN LIG1 KLC1 PFDN5 SIRT4 PPARGC1B OR2T12 SPHK1 TAF6L GPR25 HCRTR2 KRT7 CYTH3 TCF15 HOXB2 PDLIM7 EREG RAB6C KRT6B PRKD3 CNMD LSM6 SCARF1 FOXO4 POLR2E SOD1 RRP9 GABRA6 RNF14 TRAM1 PTPRN2 KCNJ2 TP53 KCNJ10 CS TXN OR51A2 SPIB RIPK1 SRCAP FGF16 KRT2 MYH3

Column: 41598_2018_25357_MOESM4_ESM.xlsx-Pathway_database-Unnamed_497
Caption: we queried the induced DE genes in the MSigDB database32. Nine of the top 1**5**  Supplementary table 5
Genes (55): GPR37 SERTAD3 KCNJ11 RNF144B L2HGDH PFKL FGF17 LIG3 KLC1 RAC1 GPR3 MYH6 SIRT5 RFX3 PBX3 FOXRED1 UBE2V2 PRL SQSTM1 SUV39H1 SREBF1 KLC2 SCTR HFE TCF19 LIMA1 YBX3 SPI1 KCNJ3 RHAG MRPL42 POLR2F IL9 ERLIN1 DAB2 TUBA1A SAC3D1 OR2T2 HOXC10 TAF8 KRT83 UBE2G1 PPP2R1A GABRB1 PTPRO PDPN KRT31 VWF MAD2L1 GTF2B OR51A4 SON SORD RIPK2 TP63

Column: 41598_2018_25357_MOESM4_ESM.xlsx-Pathway_database-Unnamed_498
Caption: we queried the induced DE genes in the MSigDB database32. Nine of the top 1**5**  Supplementary table 5
Genes (56): RHOB OR51A7 KCNJ4 PBX4 KRT32 SESN1 PEA15 ILK LIMK1 GTF2E1 LIG4 TCF25 SRCAP KCNJ14 SPHK1 FPGS RHCG SEC62 MAGED1 DAD1 SUZ12 POLR2G GPR31 HLA-DRB4 PFKM MYH7 UBR5 SPINK5 FGF18 SLA2 ERLIN2 SASS6 GABRB2 PPIE LARGE1 KLHDC3 KRT85 PTPA KLC2 TP73 PTPRR UBE2G2 MRPS11 RNF217 GPR39 SPAG6 TUBA1B OR2T27 PRLHR RIDA RAD1 WAS SREBF2 TARBP1 CSE1L RIPK3

Column: 41598_2018_25357_MOESM4_ESM.xlsx-Pathway_database-Unnamed_499
Caption: we queried the induced DE genes in the MSigDB database32. Nine of the top 1**5**  Supplementary table 5
Genes (55): PRLR OR51B2 ERN1 GTF2E2 TARBP2 FPR1 KLHL7 MYH9 MRPS15 UBE2H SREBF1 RAD17 KRT9 WRNIP1 CSK RHOH GPR4 SRI SPATA4 SPP2 KCNJ5 PTPRT TUBA1C PPP5C LATS1 DAG1 LIPA OR2T29 HSBP1 SEC63 PEX1 PHB1 TCF3 LIMD1 SCEL MAGEE1 SET SYCE1 KCNJ15 HLA-DRB5 RHOB ROCK1 STAT1 SLC2A4RG PCBD2 TRAK1 FGF2 POLR2I RNF7 ING4 KLHDC3 UHRF1 GABRB3 KRT34 GPR32

Column: 41598_2018_25357_MOESM4_ESM.xlsx-Pathway_database-Unnamed_500
Caption: we queried the induced DE genes in the MSigDB database32. Nine of the top 1**5**  Supplementary table 5
Genes (55): TCF4 FURIN KRT5 RAD9A OR51B4 PTPRU SPRR1A HSPA1B KCNJ6 UHRF2 PQBP1 ING5 ACKR1 SLC50A1 MYL6 GTF2F1 POLR2J TUBA3C ERP44 FGF20 KRTAP5-9 SPHK1 SYCE2 ROBO1 KCNJ2 CSPG5 ROCK2 LITAF OR2T3 TRAPPC2 PRMT1 STAT2 PCGF6 XAB2 PEX10 PHF12 SFRP1 SSPN RHOT1 SDAD1 TBX10 GPR42 MRPS16 SEMA4D KLHL7 LIPC RIPPLY1 SREBF2 HNRNPM PPT1 GPR34 GABRD MAGT1 KNTC1 LATS2

Column: 41598_2018_25357_MOESM4_ESM.xlsx-Pathway_database-Unnamed_501
Caption: we queried the induced DE genes in the MSigDB database32. Nine of the top 1**5**  Supplementary table 5
Genes (55): GPR35 KPNA1 SST RALBP1 TRERF1 KCNJ8 KRT6A STAT1 ROBO2 LCK TCFL5 PRG3 GTF2F2 INHA GABRE KCNJ3 HOMER1 RPN1 SYMPK L1CAM PHF21A RND1 FUT1 POLR2K PRDM1 MYL6B OR2T33 MRPS18A KNTC1 SIGLEC7 SMAD2 HSPA4L LMO4 PSEN1 SPON2 UMOD PEX12 PDCD4 STAT3 TBX19 PTPRZ1 XCR1 UBE2J1 PTGDR2 SPRR1B LIPE RHOT2 DCBLD2 SFTPD OR51B5 FGF21 MAP1A EVI2B TUBA3D CTAG2

Column: 41598_2018_25357_MOESM4_ESM.xlsx-Pathway_database-Unnamed_502
Caption: we queried the induced DE genes in the MSigDB database32. Nine of the top 1**5**  Supplementary table 5
Genes (55): USP8 RNF7 PRKCA KCNJ4 GTF2H1 SMAD3 RASGRP1 DCLK1 PHF5A NHERF4 KPNA2 XPC TAF1 FGF3 RORB STAT2 OR2T34 RPN2 POFUT3 OR51B6 KCNK1 SPRY2 LAMA2 HPN LCMT1 TBX2 CTDNEP1 PSEN2 TDG SH3GLB1 KPNA1 LMX1B STBD1 RIMS1 HSPD1 GABRG2 SUB1 TUBA4A KRT6B TRIM22 MYLIP UBE2J2 GPR37 SIGLEC8 GPR45 INHBA EVL LIPT1 MRPS18C SRA1 PXK POLR2L MAP1B PRDM4 PEX13

Column: 41598_2018_25357_MOESM4_ESM.xlsx-Pathway_database-Unnamed_503
Caption: we queried the induced DE genes in the MSigDB database32. Nine of the top 1**5**  Supplementary table 5
Genes (55): RPAIN RPL17 KRT83 MRPS21 KCNJ5 DCT SMAD4 OR51D1 TBX21 KCNK3 CTNNB1 FUT2 UBE2K MAP2 GABRQ GPR39 GTF2H4 TUBB1 OR2T35 MYO16 EXT1 UTP20 LRRFIP1 SHH RPRM HTATIP2 PRDX3 PSENEN KPNA3 INHBB STAT3 PIAS4 GPR50 LCN1 LMAN1 STRN4 SRGN SRD5A2 PEX14 KPNA2 PER1 LAMA3 QPCT FGF4 XRCC2 HPS1 TERF1 RPS6KA4 TRIM27 SUFU TAF10 RASGRP4 SIVA1 POLR3C PRKCE

Column: 41598_2018_25357_MOESM4_ESM.xlsx-Pathway_database-Unnamed_504
Caption: we queried the induced DE genes in the MSigDB database32. Nine of the top 1**5**  Supplementary table 5
Genes (56): OR51E1 POLR3G SLAMF1 PIF1 MYOD1 STX1B DDOST MRPS22 DDI2 KCNJ6 FGF5 GPR4 KCNK5 TRIM28 HRH1 SMARCA1 FUT4 SST PEX14 GPR52 LDLR PEX16 TUBB2A TERF2 CTNND2 RPS6KA5 XRCC3 OR2T4 KPNA3 KPNB1 GTF2I PRKCG RPGR RASL10A QSOX1 LAMB1 SUPT16H VEGFA LMTK2 INS SERP1 RPS19 EXT2 PTAFR TBX22 MAP3K13 HTATSF1 PREB GABRR1 SIGIRR TAF11 SRGN KRT85 LSM1 SUB1 UBE2L3

Column: 41598_2018_25357_MOESM4_ESM.xlsx-Pathway_database-Unnamed_505
Caption: we queried the induced DE genes in the MSigDB database32. Nine of the top 1**5**  Supplementary table 5
Genes (56): MRPS28 INSR KRR1 FUT5 KPNB1 PTCH1 LSM3 RPS3A RPH3AL SUFU TAF12 UBE2L6 VEGFB GABRR2 SLC1A5 TERF2IP HRH2 LAMB3 TUBB2B SHROOM1 EZR PITX2 DDR1 PEX19 SUPT3H TBX3 KCNJ8 MYOZ1 GPR42 OR51E2 MAP3K3 GTF3A XRCC4 CTNS SIN3A SAE1 FGF6 LNPEP CNMD GPR55 KCNK6 RSF1 KRT9 SRI SYN1 SMARCA2 PFDN5 SSTR3 POLR3H RASSF1 OR2T5 RABGGTA PROK2 TSC22D3 HTRA2 PRKAR1A

Column: 41598_2018_25357_MOESM4_ESM.xlsx-Pathway_database-Unnamed_506
Caption: we queried the induced DE genes in the MSigDB database32. Nine of the top 1**5**  Supplementary table 5
Genes (54): TUBB3 UBE2M PTGDR2 OR2V2 KCNK1 CTSA PLAGL1 RTKN HTT GTF3C2 PRPF6 IP6K3 HRH3 FUT6 SMARCA5 SLC20A1 SIRPG RBFOX2 TERT XRCC6 FGF9 RAF1 KRTAP5-9 DDR2 PTGER1 KRT1 PRKCQ POLR3K LIMA1 OR51F2 TSSK4 LAMC1 SUPT4H1 GAL3ST1 SHROOM2 LSM4 PEX26 SUPT16H TAF13 PFKL STAT1 STAB1 SBF1 RPL11 KCNMA1 F2R RRAGA KRR1 VHL MRPS35 MAP4 TBX5 ADGRG1 SYN2

Column: 41598_2018_25357_MOESM4_ESM.xlsx-Pathway_database-Unnamed_507
Caption: we queried the induced DE genes in the MSigDB database32. Nine of the top 1**5**  Supplementary table 5
Genes (56): SUPT3H SMARCAL1 GPR45 MAP7 OR2W1 PML IRAK1 REL PEX3 NAB2 KCNMB2 SUPT5H LIMK1 POLRMT KCNK3 DDX19B SLC20A2 PFKM TUBB4A HUS1 RBM14 LSM5 VIP RTN4 LAMC2 OR51G1 UBE2N GALR1 RPS19 STK17A STATH GTF3C4 PRSS2 KGD4 SCG5 L1CAM SIRT1 SHROOM3 GPR6 TCEAL1 LOX F2RL1 SYN3 FGFR1 ATP23 KRT1 HS3ST3B1 KRT15 FUT7 PRPF6 PTGER2 TAF2 TWIST1 TFAM RSF1 CTSC

Column: 41598_2018_25357_MOESM4_ESM.xlsx-Pathway_database-Unnamed_508
Caption: we queried the induced DE genes in the MSigDB database32. Nine of the top 1**5**  Supplementary table 5
Genes (56): SYPL1 MAPT SHROOM4 ADGRG2 STK17B TWIST2 POLH TAF4 GPR50 KCNK5 OR51G2 VIPR1 TFAP2B LOXL1 GALR2 FGFR3 LAMA2 DEGS1 HS6ST1 LSM6 RUNX1 RUNX2 PRTN3 MSH2 TUBB4B SIRT2 KCNMB3 DDI2 ELOC RELA PHB1 KRT17 SUPT4H1 SMARCB1 HUWE1 F2RL2 GTF3C6 FUT9 PSMC5 PTGER3 STS POP1 RET PEX6 TADA2A MAP3K20 OR2W3 SMO UBE2O SDF2 LARGE1 NAGLU IRAK2 LIPA KRT15 CTSE

Column: 41598_2018_25357_MOESM4_ESM.xlsx-Pathway_database-Unnamed_509
Caption: we queried the induced DE genes in the MSigDB database32. Nine of the top 1**5**  Supplementary table 5
Genes (55): FXN PTGER4 HTR1A KCNMB4 RIPK3 GPR65 PRUNE2 UBE2Q1 TADA3 SIRT2 REN LOXL2 MARK4 SENP7 SIRT4 IFI16 FGFR4 STK3 POP4 LBX1 KRT18 SUPT5H DERL1 GALR3 IRAK3 GTPBP4 LAMA3 TFAP2C ZNF443 PEX7 SYT1 LUC7L3 PSMG4 KRT17 LIPC STX2 SORL1 RUNX3 VTI1B F2RL3 CTSF SMARCC1 ELOA TUBB6 PHF12 TAF5 POLR2K OR2Y1 KCNK6 NAIP OR51I1 UBB GPR52 RTP3 MSH3

Column: 41598_2018_25357_MOESM4_ESM.xlsx-Pathway_database-Unnamed_510
Caption: we queried the induced DE genes in the MSigDB database32. Nine of the top 1**5**  Supplementary table 5
Genes (55): F3 SUFU OR51I2 LRP2 PTGFR RIPK4 IRF4 HTR1B WARS1 OR2Z1 TCF12 PGAP1 STK4 NCKAP1 LIPE SPN PHF21A UBE2N MAT2B CTSZ RXRA GAS1 TADA2A MSH6 IFI35 KCNN1 TAF1A PTF1A SLC29A2 SMARCC2 RGN LCK FYN TFAP4 LAMB1 GPR55 RTP4 GYG2 SEPHS1 TAF6 UBE2Q2 PSMG4 FIBP SIRT5 POU1F1 RYBP SYT5 POLR2L KRT19 DERL2 KRT18 MAF KCNMA1 GPR68 TUSC3

Column: 41598_2018_25357_MOESM4_ESM.xlsx-Pathway_database-Unnamed_511
Caption: we queried the induced DE genes in the MSigDB database32. Nine of the top 1**5**  Supplementary table 5
Genes (55): UBA52 SMARCD1 FKBP1A GABARAPL1 SSTR1 LRPAP1 CTTN KRT2 PI4KB UBE2R2 RYR1 TFCP2 S1PR2 PTGIR LDB1 MYBBP1A POLR3C TAF1C RNF11 MCM3 PHF5A ADGRG1 SLA2 KCNMB2 SERP1 KRT19 TCF15 SVIL PTEN MAFA GYPC RGS1 ISG15 TAAR5 GPR75 OR3A1 DERL3 PTGER3 SYCP3 ZEB1 NUCLEOLIN POU2AF1 IGFBP3 UBE2V1 NIPSNAP2 FADS2 LAMB3 OR51L1 SLC30A9 TADA3 HTR1D LIPT1 TAF6L S100A11 KCNN3

Column: 41598_2018_25357_MOESM4_ESM.xlsx-Pathway_database-Unnamed_512
Caption: we queried the induced DE genes in the MSigDB database32. Nine of the top 1**5**  Supplementary table 5
Genes (54): RGS19 LTB KRT3 ZFP36L2 TAF7 TAF1L RYR3 LAMC1 UBE2S GPR6 SSTR2 TAX1BP1 MCM7 S1PR3 POLR3G OR51M1 LMAN1 FASLG GALC SMARCD2 ADGRG3 MAFF RNF139 POU2F2 TACR2 LECT2 KCNN4 UBN1 FKBP8 PTH CUZD1 SCG2 TFCP2L1 SET DGKD NCOA4 GCA GYS2 TAF1A ELP1 HTR1E OR3A2 ISOC2 SMAD2 SYK MYH6 TCF19 KCNMB3 PTMA UGGT1 KRT2 PIAS4 SLC4A1 PICALM

Column: 41598_2018_25357_MOESM4_ESM.xlsx-Pathway_database-Unnamed_513
Caption: we queried the induced DE genes in the MSigDB database32. Nine of the top 1**5**  Supplementary table 5
Genes (55): TFDP1 MAML1 RGS3 KRT3 CAVIN1 TAF1C FLNA GALNT4 MYH7 TACSTD2 KCNMB4 SGK1 PTHLH ITGB2 TBXT TCF25 SCIN MED1 SMARCD3 DGKK PTH1R NCOA6 ZMYND11 OR51Q1 ADGRG2 KCNQ1 PICK1 LGI1 LAMC2 RNF14 HTR1F UBP1 SMAD3 TAF8 GCGR UBE2U SCAMP1 POU2F3 LMTK2 TBX3 FCAR ADGRV1 POU2F1 HAND1 NHERF1 PIF1 KRT31 SSTR3 UGGT2 SAA1 TAF2 CXCL14 LTBP4 OR3A3 IKZF4

Column: 41598_2018_25357_MOESM4_ESM.xlsx-Pathway_database-Unnamed_514
Caption: we queried the induced DE genes in the MSigDB database32. Nine of the top 1**5**  Supplementary table 5
Genes (54): DHCR7 ZPR1 LARGE1 UBE2V2 GPR65 LHB TAF9 MAML2 TAGLN MED11 SCAMP2 POU4F1 SMARCE1 SMAD4 PTK2B PTTG1 KRT5 GHR LTK TAS1R1 OR51S1 NDP PIGA FLNB SEMA4D ILF2 SAMD4A UBTF CXCR2 TAF5 SGK3 LNPEP TBX5 PTHLH RNF144B MYH9 GALNT15 KRT31 HTR2A TCF3 POU2F3 ITLN1 PKD2 KCNN1 RGS4 FCER1A KCNQ2 HAND2 TFEC USP11 SSTR4 TAF1L GPRC5A SMARCA5

Column: 41598_2018_25357_MOESM4_ESM.xlsx-Pathway_database-Unnamed_515
Caption: we queried the induced DE genes in the MSigDB database32. Nine of the top 1**5**  Supplementary table 5
Genes (52): RHOA TGIF1 KRT6A TCF4 POU4F2 SIK1 DHRS9 NDUFS4 TAF2 MYL3 CXCR3 RNF217 IVL SCAMP3 GHRHR GPR68 PTK2 KCNQ3 UHRF1 LCK OR4A15 KCNN3 HAT1 TBP PIGY OR51T1 UBE2W SNAI2 MAML3 SERGEF SMARCC2 TAF5L GATM LHCGR TAS1R2 PWP1 HTR2B FCER1G VBP1 CRIPTO KRT5 PTN SSTR5 FLT3 POU4F1 MED12 SAP30BP SMARCE1 PKD2L1 LYN GPRC5C ILF3

Column: 41598_2018_25357_MOESM4_ESM.xlsx-Pathway_database-Unnamed_516
Caption: we queried the induced DE genes in the MSigDB database32. Nine of the top 1**5**  Supplementary table 5
Genes (54): TAF5 DKK1 TAF6L SIK2 STAB1 MED13 SCARB1 JAK2 GRID2 KRTCAP2 THRA MAGT1 SMC1A KCNQ5 VDAC1 PTPRC ROCK1 POU4F2 OR4A16 TGFB1 PTK2B UBE2Z LDB1 HCFC1 IMP3 UIMC1 SERPINB2 KCNN4 GPR75 POU5F1 MYL4 TCOF1 CXCR4 SNF8 LHX1 NDUFV2 MAP2K3 SART1 SMARCE1 RHOB PITX2 GBA2 TBR1 KRT6A GHSR OR51V1 PKDREJ FLT3LG TCF7 PYCARD TAS1R3 LOX HTR3A FCER2

Column: 41598_2018_25357_MOESM4_ESM.xlsx-Pathway_database-Unnamed_517
Caption: we queried the induced DE genes in the MSigDB database32. Nine of the top 1**5**  Supplementary table 5
Genes (54): SNW1 SERPINB9 UTF1 MAP3K13 MAN1A2 PYDC1 GRIK1 NELL1 SMURF1 TAF8 LOXL1 PLAGL1 PTN HCFC2 CYB5R3 TINF2 TGFB2 FLT4 IMP4 TAF5L MYL5 GIPR NIPSNAP2 OR4A47 TBX1 POU6F2 KCNQ1 STAB2 MED14 SCAP LECT2 TAS2R14 SIK3 TCF7L2 POU5F1 VKORC1 KTN1 KCNS1 SCARF1 RHOC JAK3 UBE3A TDG LHX3 HTR3B PLIN3 DLG1 SMC2 OR52A1 KRTCAP2 FDFT1 ADGRG3 PYCARD ROCK2

Column: 41598_2018_25357_MOESM4_ESM.xlsx-Pathway_database-Unnamed_518
Caption: we queried the induced DE genes in the MSigDB database32. Nine of the top 1**5**  Supplementary table 5
Genes (54): PPAN GBF1 PLN KTN1 ING2 RPN1 MAN1C1 KCNQ2 TAF6L SNX6 FMOD LOXL2 SIRT1 MED16 HTR4 SNAI2 UBE3B TCFL5 TBX3 TAF9 KALRN POU6F2 TEP1 GRIK2 LHX6 RHOD PML KDR GJA1 GALNT17 LEFTY2 VDR LAMP2 TAS2R16 HCK OR4A5 OR52A5 TGFB3 NEURL1 ADGRV1 PYDC1 SCG5 PTPN6 SERPINE1 SCG2 CYB5R4 FFAR1 TACR1 DLG2 TLR8 MARS2 SMC3 MYL6 RARB

Column: 41598_2018_25357_MOESM4_ESM.xlsx-Pathway_database-Unnamed_519
Caption: we queried the induced DE genes in the MSigDB database32. Nine of the top 1**5**  Supplementary table 5
Genes (53): LENEP LRR1 HCLS1 FFAR2 SOD2 VEZF1 DLG4 LRP2 TACR2 POLH THY1 RB1 LAMP3 KARS1 SCIN TARBP1 OR4B1 SMC4 RHOG MAN2B1 CYC1 KEL PPARA OR52B4 ING4 NEUROD2 SNCA KCNQ3 PLP2 MAX TAS2R3 TNP1 SERPINF1 GPRC5A GRIK3 FNTA TAF8 TERF2IP TEAD4 RAC1 TBX4 GJA4 PTPRC HTR5A MYL6B XRN2 RPN2 GCDH LAMP2 MED17 UBE3C LIG1 SIRT2

Column: 41598_2018_25357_MOESM4_ESM.xlsx-Pathway_database-Unnamed_520
Caption: we queried the induced DE genes in the MSigDB database32. Nine of the top 1**5**  Supplementary table 5
Genes (53): GJA8 RBAK MAP2K6 MYL9 LRPAP1 RAD51 TBX5 KIR2DL1 KCNQ5 POLR2K GPRC5C UBE4A FFAR3 SOX12 VHL FOXC2 RHOH LAMP3 TACR3 INO80 MAZ GRIK4 RPS6KA4 TAS2R4 PTPRD SIRT3 LEPR DLK1 CYCS SCN10A TARBP2 LARGE1 GCSH LIG3 TERT OR52B6 HTR6 SECTM1 PPARA TOP1 OR4C11 SERTAD2 SNW1 PPARD MED18 SMTN TAF9 TIA1 NEUROG1 LRRC41 TERF2 KAT2A HDAC10

Column: 41598_2018_25357_MOESM4_ESM.xlsx-Pathway_database-Unnamed_521
Caption: we queried the induced DE genes in the MSigDB database32. Nine of the top 1**5**  Supplementary table 5
Genes (53): GJB1 POLR2L HDAC11 RPS6KA5 LIMA1 SCN11A MYL11 TOP2A LETM1 SIRT4 FGFR1 TACSTD2 TERF2IP SOX18 VPS4B RASGRP4 MED21 PTPRF LASP1 DMBT1 FOXH1 TAS2R43 HTR7 OR52D1 OR4C12 TBX6 GRIN1 RICTOR GGA1 TARBP1 LTB MAP3K10 GRID2 TFIP11 LRSAM1 KAT2B KIR2DL3 NEUROG3 TARDBP INTS1 UBOX5 PPARG CYFIP1 SERPINF1 MBD1 SERTAD3 KCNS1 RBBP8 PPARD SNX6 SMUG1 MYO18A LARGE1

Column: 41598_2018_25357_MOESM4_ESM.xlsx-Pathway_database-Unnamed_522
Caption: we queried the induced DE genes in the MSigDB database32. Nine of the top 1**5**  Supplementary table 5
Genes (53): OR4C13 LIMK1 TCF12 DMD GJB2 FGFR3 TARBP2 MAP3K11 LTBP4 PPARGC1A TAPT1 PTPRG NF1 PPBP GRIN2A SCN1B CYFIP2 UBR1 GRIK1 GGA2 INTS10 SERTAD1 SOX21 TOPORS KAT5 POLR3C KDR TAS2R5 RBM14 FOXL2 SAE1 LY86 TFAM SORBS1 SIRT5 LGI1 ICAM1 RBFOX2 MED22 VPS72 MCM2 TIAL1 LASP1 RINT1 SESN1 HDAC2 LATS1 TBP KIR2DL4 SOCS1 MYO18B OR52E2 THAP2

Column: 41598_2018_25357_MOESM4_ESM.xlsx-Pathway_database-Unnamed_523
Caption: we queried the induced DE genes in the MSigDB database32. Nine of the top 1**5**  Supplementary table 5
Genes (52): INTS12 UBR2 RIPK1 FOXN3 CYLC1 KAT6A GRIN2B GRIK2 PPIH NF2 LHB PTPRJ SBF1 REG1A SIRT6 TCF15 KIR2DS3 ICAM2 PPARGC1B TBX10 SCN2A HDAC4 MAP3K12 LY96 LTK OR4C15 MYO1A WWP1 KEL THRAP3 OR52E4 GJD3 GGA3 MCM3 SFN DNER LATS2 TAS1R1 SET TFAP2A LMO4 POLR3G TLR2 LATS1 SOCS2 RBM14 SOX30 FGFR4 SORBS2 MED23 TARDBP TP53
